Paper: PMC5522067
Source: Rummagene, which extracts columns of genes from supplementary tables. Genes are given as human symbols even where the study used another organism, and not in the table's order.

Column: oncotarget-08-42288-s003.xlsx-Initial_Screen-Unnamed_1
Caption: was one of relatively few hits in a RNA interference screen against HUVEC proliferation (**Supplementary Data File 2**)
Genes (63): GNE, MAPK1, PTPRJ, VN1R1, BIRC6, PTPRK, TNFRSF1B, PSEN2, PPP1R12B, CIT, PRKCH, RXFP2, PLK1, SEMA6A, ROCK1, EPHA6, CDC25C, NUDT11, GHSR, GADD45B, LGR5, RRH, IRAK2, SOD2, WEE1, STK16, IP6K3, AGTR1, ADGRF4, PRKCE, GPRC5B, ZNF346, FN3KRP, STYK1, EAF2, FAIM2, NT5E, TIMM50, IRAK3, GPR18, MARK3, PHKB, PPP3CC, GJA1, MAP3K20, SRA1, MAP4K4, NME6, PLPP2, PPP5C, CERT1, PIK3R5, DRD4, EPHB2, KCNH2, MAP3K2, PIK3C2A, FGFR3, DUSP6, PTPRF, CDKN2D, ALPP, TYK2

Column: oncotarget-08-42288-s003.xlsx-Validation_Screen-Supplementary_Data_File_2_RNA_interference_screen_and_validation_of_hits_in_HUVECs
Caption: was one of relatively few hits in a RNA interference screen against HUVEC proliferation (**Supplementary Data File 2**)
Genes (54): ALPP, GPR18, KCNA2, TNFRSF1B, GABRG3, PPP1R12B, RXFP2, KCNRG, GHSR, IRAK3, TRPM3, PRKCE, NUDT11, FGFR3, MARK3, PTPRF, PPP5C, CLCA1, KCNH2, SCN8A, PLPP2, SEMA6A, DUSP6, CDKN2D, CDC25C, CIT, NME6, PSEN2, VN1R1, KCNH6, PLK1, PIK3C2A, EPHA6, IP6K2, GPRC5B, WEE1, CLIC5, TSPO, ADGRF4, NT5E, CDK1, PPP3CC, MAPK1, KCNK17, CACNA1A, ITPR2, FN3KRP, CLCN7, PRKCH, IP6K3, KCNS2, KCNN3, PIK3R5, SRA1

Column: oncotarget-08-42288-s003.xlsx-Validation_Screen-Unnamed_8
Caption: was one of relatively few hits in a RNA interference screen against HUVEC proliferation (**Supplementary Data File 2**)
Genes (31): CERT1, PTPRK, MAP3K20, GADD45B, PACS2, GABRG1, KCNV2, MAP3K2, SOD2, STK16, MAP4K4, GNE, KCNJ6, LGR5, DRD4, TIMM50, PHKB, ROCK1, EAF2, RRH, DCLK3, NIM1K, FAIM2, PTPRJ, AGTR1, IRAK2, ZNF346, EPHB2, GJA1, TYK2, BIRC6

Column: oncotarget-08-42288-s003.xlsx-Validation_Screen-Unnamed_15
Caption: was one of relatively few hits in a RNA interference screen against HUVEC proliferation (**Supplementary Data File 2**)
Genes (92): SLC5A11, CDC42BPA, PPP3CB, MST1R, CHRNE, SRMS, TSSK3, LTB4R, PTPN1, CSNK2B, LTBR, SHB, DUSP10, KDR, CACNA1D, PTPN13, FER, MYLK2, TRIM69, IL17A, SHF, SGK3, LTA, PTPN18, SCN2B, PIP5K1A, FGFR2, BBC3, PDK4, ULK4, MRGPRX2, G6PC1, STK39, ELMO1, CNGB1, STYK1, CACNB2, PROKR2, UBLCP1, NUDT4, CDADC1, ADRA1D, SLC9A1, IPPK, GABRQ, GPR149, GPRC5C, PLK4, PGAM1, TRPV4, GLRA1, CLK3, PIK3C2G, PPP2R2A, TP53RK, KCNMB3, KCNK13, DGKA, LGALS1, PPP1R13L, CATSPER1, SCN7A, ERBB4, PTPN20, LGALS7B, KCTD13, GTF2H1, AK2, PRKACA, GRIA2, P2RY12, CLIC1, MAP3K3, SMG1, ACVR1, NPSR1, KCNU1, ERN1, UNC5D, HIPK3, SEC16A, ADGRA1, S1PR4, PTPRH, RIOK1, TACR2, DOT1L, JMJD6, P2RY6, PRKACG, SH3GLB1, DYNLL1
